Paper: PMC7081003
Gene lists read by software from the paper's tables and supplementary files (Rummagene). Names were converted to human gene symbols, whatever the organism studied; row order is not kept.

Column: WJG-26-1029.nxml--Gene
Caption: data were analyzed by the 2-ΔΔCt method. The primers used are listed in Table **1**  Primers used for quantitative real-time PCR experimentsMANFACCαFASSREBP-1CHMGCRCD36FABP-1β-actin
Genes (5): GOT2 CD36 HMGCR FAS MANF
